Paper: PMC12357254
Gene lists read by software from the paper's tables and supplementary files (Rummagene). Names were converted to human gene symbols, whatever the organism studied; row order is not kept.

Column: main.nxml-Table_1-SOX_member
Genes (12): SOX17 SOX7 SOX10 SOX4 SOX30 SOX18 SOX5 SOX15 SOX8 SOX14 SOX9 SOX1
